Gene lists read by software from the paper's tables and supplementary files (Rummagene). Names were converted to human gene symbols, whatever the organism studied; row order is not kept.

Genes (40): AHSG, ALPL, AMBN, AMELY, BGLAP, BMP3, BMP4, BMP5, BMP6, CD36, CDH11, COL10A1, COL2A1, COL4A3, COL5A1, CSF2, CSF3, DSPP, EGF, ENAM, FGF1, FGF3, FGFR1, GDF10, ICAM1, IGF2, ITGA1, ITGA3, ITGAM, MMP8, MMP9, MSX1, PHEX, SCARB1, SERPINH1, STATH, TGFB3, TNF, TWIST1, VCAM1
Column: v1.xml-TABLE_1-A_Fold_Change_of_the_Human_Pathway-focused_Osteogenesis_Molecules_Expressed_by_the_ASCs_Grown_on_the_Ordered_FA_Surface_Relative_to_the_SSE_Surfaces_at_Day_7_Without_OI

Genes (15): AMELY, BMP5, COL10A1, COMP, CSF2, CSF3, DMP1, FGF1, ICAM1, ITGAM, MMP9, STATH, TGFB3, TNF, VEGFA
Column: v1.xml-TABLE_2-A_Fold_Change_of_the_Human_Pathway-focused_Osteogenesis_Molecules_Expressed_by_the_ASCs_Grown_on_the_Ordered_FA_Surface_Relative_to_the_SSE_Surfaces_at_Day_21_Without_OI

Genes (27): AHSG, AMBN, AMELY, BMP2, BMP3, BMP5, COL10A1, COL11A1, COL12A1, COL14A1, COL15A1, COMP, CSF2, CSF3, CTSK, ENAM, FGF1, FGFR2, IGF1, IGF2, ITGAM, MMP8, MMP9, TGFB3, TGFBR1, TNF, VEGFA
Column: v1.xml-TABLE_3-A_Fold_Change_of_the_Human_Pathway-focused_Osteogenesis_Molecules_Expressed_by_the_ASCs_Grown_on_the_Ordered_FA_Surface_at_Day_21_Relative_to_Day_7_Without_OI

Paper: PMC3341557
